Paper: PMC9764017
Source: Rummagene, which extracts columns of genes from supplementary tables. Genes are given as human symbols even where the study used another organism, and not in the table's order.

Column: 6575534.f18.txt--Hugo_Symbol
Caption: Supplemental Table 17: difference in mutation frequency of driven genes between the high- and low-risk patients by Fisher's exact test  Click here for additional data file
Genes (133): C5, ADAM29, TP53, MYO5A, TENT4A, MGAM, DNAH5, CHD8, CNTNAP2, LRP2, DIAPH1, PTGIS, NBAS, APC, LAMA1, AKAP13, TRPS1, CELA2A, CREBBP, ARID1B, ZBED1, HMCN1, ZFHX4, PRKDC, SUPT5H, PRRC2C, CLTCL1, MGA, MADD, TNC, IRS4, EGFR, NWD1, LRP1B, ANKRD30A, PAPPA2, LINS1, APOB, RYR2, NAGLU, NEB, USP26, CACNA1S, KIAA1549L, WNK3, ZAN, PREX2, DNAH3, CCR5, ZNF551, SLC26A8, EFCAB6, CMYA5, MAP2, TRANK1, SYNE2, DNAH17, GOLGB1, TNRC18, KAT6B, SMC1A, TNRC6A, BIRC6, DNAH2, UTP20, ZHX3, SVEP1, IGSF1, COL7A1, ZNF318, ZFHX3, LCT, DCTN1, JAG1, CHRNB3, RNF213, PEG3, TCOF1, COL6A3, VPS11, MYH13, NUP188, RIMS4, PIK3CA, SYNM, FRAS1, DDR2, UNC13B, TENM2, DNMBP, DSP, FAT3, ABCA13, AKAP6, TSHZ3, ZNF12, CASP8AP2, CSMD1, CACNA1D, TTN, PCLO, MYCBP2, JCAD, SMG1, HTR3A, TOP2A, TRIOBP, VCAN, KCNJ1, MYO7B, PODN, DMXL2, NFATC2, HRNR, URB2, DNAH10, DIDO1, CDH16, LPA, LAMA2, SETD5, KANK1, ADGRL3, USH2A, PCDHB5, PDZD2, FREM2, PLCH1, MIDEAS, TMEM94, DNAH1, KMT2C, DNAH9

Column: 6575534.f2.txt--id
Caption: Supplemental Table 1: detailed information of 34 prognostic OSRGs after univariate Cox regression analysis  Click here for additional data file
Genes (34): DUOX1, GLRX2, GSKIP, SIGMAR1, CD38, GCH1, SIRPA, IL18BP, FZD1, MICB, SIRT2, OGG1, PRDX5, ARL6IP5, JAK2, MAPK13, GGT7, PXN, NAPRT, PDGFRA, MELK, SLC7A11, PRDX6, FOXO1, SRXN1, STAT1, C19orf12, HGF, TRPM2, PXDN, PLA2R1, GPR37, SCGB1A1, NDUFB4
